Gene lists read by software from the paper's tables and supplementary files (Rummagene). Names were converted to human gene symbols, whatever the organism studied; row order is not kept.

Genes (12): ERBB4 CASP8 CDK4 FGFR1 BRAF ERBB2 CDKN2A EGFR ERBB3 FGFR2 CTNNB1 ARID2
Column: 41598_2021_85319_MOESM1_ESM.docx-1-AKT2
Caption: In the panel-sequencing we found a mutation of FGFR**1**  Supplementary Information

Genes (12): GNAQ MITF MAP2K2 HRAS MET KRAS IDH1 IDH2 MDM2 MAP2K1 KIT GNA11
Column: 41598_2021_85319_MOESM1_ESM.docx-1-FGFR3
Caption: In the panel-sequencing we found a mutation of FGFR**1**  Supplementary Information

Genes (10): NRAS TP53 PTEN PIK3CA PDGFRA RAC1 RB1 PIK3R1 NF2 PTPN11
Column: 41598_2021_85319_MOESM1_ESM.docx-1-NF1
Caption: In the panel-sequencing we found a mutation of FGFR**1**  Supplementary Information

Paper: PMC7952552
